Source: Rummagene, which extracts columns of genes from supplementary tables. Genes are given as human symbols even where the study used another organism, and not in the table's order.

Genes (20): ACAT1 BMP4 CACNA1B CDC42BPB COASY COL11A2 GJA1 HBA1 HBA2 INS KARS1 NKX2-1 PDHX QRICH1 RAB11B SCN4A SHMT2 STAC3 TH TRAPPC6B
Column: Table8.xlsx-MCL_clusters_AS_kmeans-protein_name

Genes (471): ABCA4 ABCC8 ABCD1 ACADM ACADS ACADSB ACO2 ACSF3 ACTB ACY1 ADA ADAR ADNP AFG2A AFG2B AGL AHI1 AIMP1 ALB ALDH5A1 ALDOB ALG12 ALG6 ALG8 ALMS1 ALOX12B ALOXE3 ANK2 ANKRD11 ANO10 ANO5 APC AR ARSA ARX ASAH1 ASCC1 ASL ASNS ASPA ASPM ASS1 ASXL1 ATM ATP1A1 ATP7B ATR ATRX B4GALNT1 B4GALT7 BBS1 BBS10 BBS12 BBS5 BBS7 BCHE BCKDHA BCS1L BEST1 BRCA1 BRCA2 BRPF1 BSND BTD CACNA1A CACNA1D CAPN3 CAPZA2 CARS2 CC2D1A CDH23 CDHR1 CDK13 CDK5RAP2 CDKL5 CDT1 CEP120 CEP164 CEP290 CEP41 CERS1 CHD2 CLRN1 CLTCL1 CNGA1 CNGB1 CNOT3 CNTNAP1 CNTNAP2 COG4 COG8 COL18A1 COL1A1 COL4A2 COQ8A COX20 CP CPA6 CPAP CPLANE1 CRB1 CRB2 CREBBP CSNK2A1 CSPP1 CYP24A1 CYP27A1 DBT DCAF17 DCHS1 DDHD2 DDX3X DEPDC5 DHCR7 DHTKD1 DKC1 DLG4 DMD DMXL2 DNAJC6 DNM1L DOCK3 DOCK7 DONSON DPAGT1 DPH1 DPYD DST DUOX2 DUOXA2 DYNC2H1 DYNC2LI1 EBP ECHS1 EFTUD2 EHMT1 EIF3F ELAC2 ELP4 EP300 EPG5 ERCC6 ETHE1 EVC2 EXOSC3 EXOSC8 EXT2 EYS FA2H FAM161A FANCA FANCC FANCG FANCI FANCL FANCM FARS2 FBN1 FBXL4 FBXO11 FH FKTN FLCN FOXE1 FRAS1 FTCD GALC GALT GAN GATA4 GATM GBA1 GBE1 GCDH GDF6 GDNF GFAP GFM1 GHR GJA5 GJB2 GJB4 GLDC GLI3 GMPPB GNB5 GNE GNPTAB GPR161 GRIA1 GRIN2B GRIP1 GSS GUCY2D HADHA HCN4 HDAC8 HEPHL1 HERC2 HES7 HEXA HGSNAT HLCS HMGCL HNRNPU HOMER2 HPDL HSD17B4 HTRA2 IARS1 IBA57 IDUA IFIH1 IFT74 IMPG2 ITGA7 ITPR1 IVD IYD KANSL1 KARS1 KAT6A KCND3 KCNJ1 KCNQ3 KCNT1 KCNT2 KCTD7 KIAA0586 KIF1C KIF5A KIF7 KIT KMT2A KMT2D KYNU LAMA1 LAMA2 LARP7 LCA5 LEMD3 LIAS LIPA LIPT1 LRP5 LTBP2 LZTR1 MADD MAK MAN1B1 MANBA MCCC1 MCCC2 MCPH1 MECP2 MFN2 MFSD8 MICU1 MITF MKKS MKS1 MMAA MMAB MRE11 MTFMT MTHFR MTOR MTRFR MTRR MVK MYH7 MYO7A MYO9A NAGA NAGLU NARS1 NARS2 NBAS NBN NDUFA9 NDUFAF2 NDUFAF3 NDUFAF5 NDUFB3 NDUFS4 NEB NF1 NFU1 NKX2-5 NMNAT1 NOTCH3 NPC1 NPC2 NPHP3 NRXN3 NUBPL OCA2 OFD1 OPA1 OTC OXTR PACS1 PAH PANK2 PARN PAX6 PC PCCA PCCB PCDH15 PCDH19 PDE6A PDE6B PDX1 PEX1 PEX11B PEX16 PEX6 PHF3 PHOX2B PHYH PIEZO1 PIGK PIGL PIGO PIGT PIGW PMM2 PMP22 PNKP PNPO PNPT1 POGZ POLG POLR1C POLR3A POLR3B POMGNT1 PPOX PPP2R1A PREPL PRF1 PRKN PRMT7 PROC PROKR2 PROP1 PRPH2 PRRT2 PRSS12 PSAP PSEN2 PTCH1 PTEN PTPN11 PTPN23 PUF60 PURA RAB3GAP1 RAD50 RAD51C RARS2 RBFOX1 RBM8A RBP3 RECQL4 RELN RET RIPPLY2 RNASEH2B ROM1 RPE65 RPS19 RTEL1 RYR1 RYR2 SACS SARS2 SBDS SCAF4 SCN1A SCN9A SCO2 SDHA SDHB SEC23B SETD1A SGSH SHANK2 SHH SIX3 SLC12A1 SLC12A6 SLC13A5 SLC18A2 SLC25A1 SLC25A46 SLC26A4 SLC2A2 SLC36A2 SLC39A8 SLC3A1 SLC5A6 SLC6A19 SLC6A8 SLC6A9 SMAD4 SMC1A SMPD1 SMS SOD1 SON SOX3 SPG7 SPINK5 SPRED2 SPTAN1 STIL SUOX SURF1 SYNE1 TBC1D24 TCF20 TCF4 TDP2 TERT TET3 TG TGFBR2 TINF2 TMEM107 TMEM126B TMEM231 TMEM67 TNR TPO TPP1 TRIM32 TRIT1 TRMT1 TRMT5 TRPM1 TRPV4 TSFM TTC19 TTN TUB TUBB3 TUBGCP6 TUSC3 TYMP UGT1A1 UNC80 UPB1 UPF1 UPF3B USH1C USH2A VCP VPS13B VPS4A WARS2 WDR19 WDR45 WFS1 WT1 WWOX YARS2 ZBTB18 ZNF142 ZNF335
Column: Table4.xlsx-MCL_clusters_for_cluster_4-protein_name

Genes (498): ABCA4 ABCA7 ABCB7 ABCC8 ACAD9 ACADM ACADS ACADSB ACO2 ACSF3 ACTA1 ACY1 ADA ADAR ADNP ADSL AGA AGRN AHI1 AIMP2 AIPL1 ALB ALDH5A1 ALDH7A1 ALDOB ALG1 ALG12 ALG14 ALG6 ALMS1 ALOXE3 ANK2 ANO10 ANO5 AP4S1 AP5Z1 APC APOE AQP2 AR ARFGEF1 ARID1B ARL13B ARSA ARSL ARV1 ASAH1 ASL ASNS ASPM ASS1 ASXL1 ATG7 ATM ATP1A3 ATP6V0A1 ATP7B ATR ATRIP ATRX AUTS2 B3GLCT BBS1 BBS10 BBS2 BBS5 BCHE BCS1L BEST1 BPTF BRAT1 BRIP1 BRPF1 BSND BTD BUB1B CACNA1A CAD CAPN3 CC2D1A CC2D2A CDH23 CDK5RAP2 CDT1 CENPE CENPF CEP120 CEP152 CEP164 CEP290 CEP41 CEP83 CERS1 CHD2 CIC CLCN2 CLPB CLRN1 CNGA1 CNGB1 CNOT3 CNTNAP1 CNTNAP2 COG7 COL18A1 COL2A1 COLQ COQ8A COX10 COX4I2 CP CPA6 CPAP CPLANE1 CRB1 CRB2 CREBBP CRX CSNK2A1 CSTB CYB5R3 CYP24A1 CYP27A1 DBT DEPDC5 DHCR7 DHDDS DHPS DHTKD1 DHX30 DKC1 DLG4 DMD DMXL2 DNA2 DNAJC6 DNM1L DOCK3 DOCK7 DPYD DST DUOX2 DYNC2H1 DYRK1A EBP EEF1A2 EFTUD2 EHMT1 ELAC2 ELN EP300 ERBB2 ERCC2 EXOSC8 EYS FANCA FANCG FANCI FANCL FANCM FBN1 FBXL4 FGF13 FH FKRP FLCN FLNA FLVCR1 FOXE1 FOXG1 FRAS1 FXR1 GABRB3 GALC GALT GAMT GAN GATA4 GATA6 GBA1 GBE1 GCDH GDNF GFAP GFER GHR GJA5 GJB1 GJB2 GJB6 GLDC GLI3 GLRB GMPPB GNE GNPTAB GPR161 GRIA3 GRIN1 GRIN2A GRIN2B GRIP1 GTF2H5 GUCY2D GYS2 HADHA HADHB HAX1 HCN4 HERC2 HEXA HEXB HGSNAT HNRNPU HOMER2 HPDL HSPG2 HYLS1 IDUA IER3IP1 IFIH1 IFT140 IFT74 IMPDH1 INPP5K IQCB1 IQSEC2 ITPR1 IVD KAT6B KCND3 KCNJ1 KCNJ11 KCNQ2 KCNT1 KDM5B KIAA0586 KIAA0753 KIF1A KIF1C KIZ KLLN KPTN KRT81 KRT86 LAMA2 LARP7 LARS1 LEMD3 LIAS LIPA LIPT1 LRP5 LRPPRC LYST LZTR1 MADD MAPK8IP3 MASP1 MBD5 MCCC1 MCCC2 MCPH1 MECP2 MFN2 MFSD8 MITF MKKS MKS1 MMAA MMAB MMACHC MMUT MOCS2 MPI MRPS34 MTRFR MVK MYH7 MYO7A MYO9A NAGA NARS1 NBAS NBN NDE1 NDUFA9 NDUFAF3 NDUFB3 NDUFS2 NDUFS7 NEB NF1 NFIA NGLY1 NKX6-2 NMNAT1 NPC1 NPC2 NPHP3 NR2E3 NUBPL NUP107 OCA2 OFD1 OPA1 OTC OXTR PACS1 PACS2 PAFAH1B1 PAFAH1B3 PAH PALB2 PAPSS2 PAX2 PAX3 PC PCDH19 PCNT PDE6A PDE6B PDHB PDX1 PEX1 PEX10 PEX11B PEX16 PEX6 PGAP3 PHF3 PHGDH PHOX2B PHYH PIBF1 PIEZO1 PIGA PIGL PIGN PIGQ PIGV PLA2G6 PMM2 PMP22 PNKP PNPT1 POGZ POLG POLR1C POLR3A POU3F3 PPOX PPP2R5D PPT1 PRDX1 PREPL PRF1 PRKN PROKR2 PROP1 PRPH2 PRRT2 PSMB8 PTCH1 PTEN PTPN23 PURA PUS3 PYCR1 RAD50 RARS2 RBBP8 RBFOX1 RBM8A RBP3 RCBTB1 RDH12 RELN RIPPLY2 RLBP1 RNASEH2B ROM1 RPE65 RPGRIP1L RPS19 RYR1 RYR2 SACS SARS2 SBDS SCARB2 SCN1A SCN1B SCN2A SCN8A SCN9A SCO1 SDHA SERAC1 SGSH SHH SIX3 SKIC3 SLC12A1 SLC12A6 SLC25A46 SLC26A4 SLC2A1 SLC35A1 SLC36A2 SLC3A1 SLC45A1 SLC6A1 SLC6A19 SLC6A5 SLC9A6 SMARCAL1 SMARCB1 SMC1A SMPD1 SPG11 SPG7 SPINK5 SPR SPTAN1 ST3GAL5 STAC3 STAR STIL STX1B STXBP1 SURF1 SYNE1 SYNGAP1 TBC1D24 TBCK TBR1 TCF4 TCN2 TERT TG TGDS THOC6 TINF2 TMEM107 TMEM126B TMEM216 TMEM67 TMEM70 TPO TRAPPC11 TREM2 TREX1 TRIM32 TRIO TRIT1 TRMT1 TRMT10A TRMT5 TRPM1 TSC2 TSEN54 TSFM TSHR TTC19 TTN TUBA1A TUBB TUBB3 TUBG1 TULP1 UBA5 UBE3A UGT1A1 UMPS UNC80 UPB1 UPF1 USH1C USH2A VCP VMA22 VPS13B VPS53 WAC WARS2 WDR19 WDR37 WDR45 WFS1 WWOX YARS2 YWHAG ZFYVE26 ZNF142 ZNF335 ZNF408 ZNF513
Column: Table9.xlsx-MCL_clusters_seizure_HAC-protein_name

Genes (287): ABCA4 ABCC8 ABCC9 ACAD9 ACADM ACADSB ACO2 ACSF3 ACY1 ADAR ADSL AFG2A AFG2B AHI1 AIMP2 ALDH3A2 ALDH7A1 ALDOB ALG1 ALOXE3 ANK2 ANO10 ANO5 AP5Z1 APC APOE AR ARID1B ARSA ARX ASAH1 ASL ASPM ATM ATP5F1E ATP7B ATR ATRX B3GALNT2 B3GLCT BBS1 BBS7 BCHE BCKDHB BEST1 BLM BMP4 BRCA1 BRCA2 BRIP1 BRPF1 BSND BTD BUB1B CACNA1B CC2D1A CC2D2A CDC42BPB CDC45 CDH23 CEP290 CEP63 CEP83 CERKL CERT1 CHD2 CLPB CNGB1 COASY COL11A2 COQ8A CP CPA6 CPLANE1 CPS1 CYP27A1 DEPDC5 DHCR7 DHX37 DLG4 DMD DMPK DNA2 DNM1 DOCK7 DPAGT1 DPYD DPYS DST DUOX2 DYNC2H1 ECHS1 EDN3 EEF1A2 EHMT1 ELP4 EP300 ERCC2 EVC2 EXOSC8 EYS FA2H FANCA FANCE FANCF FANCG FANCI FBN1 FKRP FLCN FOXE1 FOXG1 FTCD GABRB3 GALC GALT GAN GATA4 GATM GCDH GDNF GHR GJA1 GJB2 GLDC GLI3 GMPPB GPI GPSM2 GUCY2D H3-3B HADHA HAX1 HERC2 HES7 HEXA HGSNAT HLCS HPDL HYLS1 IFIH1 IFT74 IKBKG IMPG2 IQCB1 IQSEC2 KANSL1 KCNJ1 KCNQ2 KCNT1 KDM2B KIAA0586 KIAA0753 KIF5C KRT81 KRT86 LAMA2 LARP7 LIPT1 LMNA LRP5 MADD MCCC1 MCCC2 MECP2 MERTK MITF MKKS MKS1 MMAA MMACHC MOCS2 MRE11 MVK MYH7 MYO7A NAGA NARS1 NBN NDUFAF2 NDUFB3 NDUFB9 NEB NKX2-1 OCA2 OFD1 OXTR PAH PAX6 PCCA PCCB PDE6B PDX1 PEX1 PEX10 PEX11B PEX2 PEX6 PHOX2B PHYH PIEZO1 PMM2 POLG POLR3B POU1F1 PPOX PPP2R5D PRDX1 PREPL PRF1 PRKAR1A PRKN PROC PROKR2 PROP1 PRRT2 PTEN PTPN23 PURA PUS3 RAB11B RBM8A RDH12 RECQL4 RERE RNASEH2B RPGRIP1L RYR1 RYR2 SACS SATB1 SBDS SCN1A SCN4A SCN9A SDHA SGSH SHMT2 SIL1 SLC12A1 SLC26A4 SLC36A2 SLC3A1 SLC6A1 SLC6A19 SMPD1 SPG7 SPTAN1 SPTBN2 SRD5A3 STAC3 SYNE1 SYNGAP1 TBCE TBCK TERT TGDS TINF2 TMEM107 TMEM126B TMEM67 TPO TRAPPC6B TRAPPC9 TRIM32 TRIM37 TRPM1 TSC2 TSEN54 TSHR TTC8 TTN TUBB2A TUBB3 UBE3A UNC80 USH2A VCP VPS13B WASHC4 WDR45 WFS1 WRAP53 WWOX ZFYVE26 ZIC2 ZNF462
Column: Table5.xlsx-MCL_clusters_for_cluster_14-protein_name

Genes (167): ACTA1 ACTB ACTG1 ADA AHCY ALDH3A2 ALG12 AMT AP2S1 ASPA ATP1A1 BCKDK BOLA3 CACNA1D CANT1 CAPZA2 CARS2 CDC45 CDK8 CDKL5 CEP135 CEP63 CERT1 CKAP2L CLCN2 CLCN4 CLN6 CLRN1 COL18A1 COX20 COX4I2 CUL4B DCX DDC DDOST DNAJC6 DPF2 DYM EBP ECE1 ERCC5 ERCC8 EVC2 FAM161A FBXO11 FGF13 FLNA FSCN2 G6PC3 GATAD2B GCH1 GLRB GNB1 GNB5 GPI GPSM2 GRIA1 GRIN2D GSS GTF2H5 GUSB H1-4 H3-3B HADHB HAX1 HDAC8 HES7 HLCS IBA57 IVD KAT8 KCNB1 KCNC1 KCND3 KCNT2 KDM5C KDM6B KIF7 KMT5B KYNU LAMC3 LCA5 LSS MC2R MEIS2 MMAA MTFMT MTOR NCOR1 NDUFAF1 NDUFAF3 NFU1 NOTCH1 NPHP1 NR2F1 NRL NRXN1 NRXN3 NT5C2 PACS2 PARN PCNT PDE6A PEX10 PEX16 PIGK PIGO PIGQ PIGS POC1A POU1F1 PPM1D PROC PSAP PSEN2 PTPN23 RAB18 RAB3GAP1 RAC1 RARS1 RASA1 RBP3 RORB RPS19 RTEL1 SARS2 SEPSECS SERAC1 SETBP1 SETD1A SHANK2 SIGMAR1 SLC6A5 SMARCA2 SMARCC2 SMS SOS2 SOX2 SOX5 SPR SPRED2 SRCAP SUFU SUMF1 SURF1 TBR1 TCTN1 TDP2 TET3 TGFBR2 TMPRSS6 TRAPPC2 TRIP12 TUB TUBGCP2 TUSC3 TXNRD2 UMPS UPF3B VPS4A WDR11 WDR45 WT1 XRCC2 YWHAG ZBTB18 ZMYND11
Column: Table7.xlsx-MCL_clusters_dsld_kmeans-protein_name

Genes (95): AARS1 ACTA1 AGA AIMP2 AKT3 ALG11 ARFGEF1 ATP1A1 B3GALT6 BUB1B CAD CDK5RAP2 CLCN2 CNTNAP2 COASY COL11A2 COL13A1 COLQ COX4I2 DNA2 DPM2 EEF1A2 ERBB2 ETFB EXTL3 FGF13 FLNA FSCN2 GABRA1 GABRB3 GABRG2 GALE GJB3 GRIA3 GRIN1 GTF2H5 HESX1 HMGCL HNF1B HNF4A HSPG2 INPP5K INS KANSL1 KCNH1 KCNQ2 KIAA0753 KLLN MAT1A MPDZ MPI NARS2 NDUFS2 NKX2-1 NUP107 PACS2 PAX2 PDHB PEX10 PGAP3 PIBF1 PIGA PIGT POC1A POMGNT1 POU1F1 POU3F3 PYCR1 RAB11B ROR2 SCN8A SCO1 SLC1A2 SLC25A19 SLC2A1 SLC35A1 SLC5A6 SLC6A5 SMARCB1 STAR STX1B TP53 TRRAP TUBB TUBG1 UGP2 UMPS VMA22 VPS53 WDR37 WRAP53 WWOX XPC YWHAG ZEB2
Column: Table10.xlsx-MCL_clusters_seizure_kmeans-protein_name

Genes (2492): A2ML1 AAAS AAR2 AARS1 AASS ABAT ABCA2 ABCA4 ABCA7 ABCB7 ABCC8 ABCC9 ABCD1 ABCD4 ABHD16A ABHD5 ACAD9 ACADM ACADS ACADSB ACAT1 ACAT2 ACBD6 ACD ACER3 ACHE ACO2 ACOX1 ACOX2 ACP5 ACSF3 ACSL4 ACTA1 ACTA2 ACTB ACTG1 ACTL6A ACTL6B ACVR1 ACY1 ADA ADAM22 ADAMTS10 ADAMTS3 ADAMTSL2 ADAR ADARB1 ADAT3 ADCY5 ADD3 ADGRB3 ADGRG1 ADGRG6 ADGRL1 ADK ADNP ADPRS ADRA2B ADSL AFF2 AFF3 AFF4 AFG2A AFG2B AFG3L2 AGA AGAP1 AGBL5 AGFG1 AGGF1 AGL AGMO AGO1 AGO2 AGPAT2 AGRN AGTPBP1 AGTR2 AHCY AHDC1 AHI1 AHR AHSG AIFM1 AIMP1 AIMP2 AIPL1 AK1 AKAP6 AKT1 AKT3 ALB ALDH18A1 ALDH1A3 ALDH3A2 ALDH4A1 ALDH5A1 ALDH6A1 ALDH7A1 ALDOA ALDOB ALG1 ALG11 ALG12 ALG13 ALG14 ALG2 ALG3 ALG6 ALG8 ALG9 ALKBH8 ALMS1 ALOX12B ALOXE3 ALX1 ALX3 ALX4 AMER1 AMMECR1 AMPD2 AMT ANK1 ANK2 ANK3 ANKH ANKLE2 ANKRD11 ANKRD17 ANO10 ANO5 ANTXR1 AP1B1 AP1G1 AP1S1 AP1S2 AP2M1 AP2S1 AP3B1 AP3B2 AP4B1 AP4E1 AP4M1 AP4S1 AP5Z1 APBA2 APC APC2 APOE APP APTX AQP2 AQP4 AR ARCN1 ARF1 ARF3 ARFGEF1 ARFGEF2 ARG1 ARHGAP31 ARHGDIA ARHGEF18 ARHGEF2 ARHGEF6 ARHGEF7 ARHGEF9 ARID1A ARID1B ARID2 ARL13B ARL14EP ARL2BP ARL3 ARL6 ARMC9 ARNT2 ARSA ARSL ARV1 ARVCF ARX ASAH1 ASCC1 ASCC3 ASCL1 ASH1L ASL ASNS ASPA ASPM ASPNAT ASS1 ASTN1 ASXL1 ASXL2 ASXL3 ATAD1 ATAD3A ATCAY ATG5 ATG7 ATIC ATL1 ATM ATN1 ATP10A ATP13A2 ATP1A1 ATP1A2 ATP1A3 ATP2A2 ATP2B1 ATP5F1E ATP6AP1 ATP6AP2 ATP6V0A1 ATP6V0A2 ATP6V0C ATP6V1A ATP6V1B2 ATP6V1E1 ATP7A ATP7B ATP8A2 ATP9A ATPAF2 ATR ATRIP ATRX ATXN2L ATXN7 AUH AUTS2 AVPR2 B3GALNT2 B3GALT6 B3GLCT B4GALNT1 B4GALT1 B4GALT7 B4GAT1 B9D1 BAZ1B BBIP1 BBS1 BBS10 BBS12 BBS2 BBS4 BBS5 BBS7 BBS9 BCAP31 BCAS3 BCHE BCKDHA BCKDHB BCKDK BCL11A BCL11B BCOR BCORL1 BCR BCS1L BDNF BEST1 BICD2 BICRA BIN1 BLM BLTP1 BMP2 BMP4 BMPER BMPR1A BOD1 BOLA3 BORCS5 BPTF BRAF BRAT1 BRCA1 BRCA2 BRD4 BRF1 BRIP1 BRPF1 BRSK2 BRWD3 BSCL2 BSND BTD BUB1 BUB1B BUB3 C12orf57 C22orf31 C2CD3 CA2 CA4 CA8 CACNA1A CACNA1B CACNA1C CACNA1D CACNA1E CACNA1G CACNA1H CACNA1I CACNA2D1 CACNA2D2 CACNB4 CACNG2 CACNG7 CAD CADPS2 CALY CAMK2A CAMK2B CAMK2G CAMK4 CAMKMT CAMTA1 CANT1 CAPN10 CAPN15 CAPN3 CAPZA2 CARNMT1 CARS1 CARS2 CASK CASP2 CASR CAV1 CBL CBS CC2D1A CC2D2A CCBE1 CCDC174 CCDC22 CCDC32 CCDC47 CCDC88A CCDC88C CCNA2 CCND2 CCNK CD96 CDC42 CDC42BPB CDC45 CDC6 CDCA7 CDH11 CDH15 CDH2 CDH23 CDHR1 CDK10 CDK13 CDK16 CDK19 CDK5 CDK5R1 CDK5RAP2 CDK6 CDK8 CDKL5 CDKN1C CDON CDT1 CELF2 CENPE CENPF CEP104 CEP120 CEP135 CEP152 CEP164 CEP19 CEP290 CEP41 CEP57 CEP63 CEP83 CEP85L CEP89 CERKL CERS1 CERT1 CFAP144 CFAP418 CHAF1B CHAMP1 CHAT CHD1 CHD2 CHD3 CHD4 CHD5 CHD7 CHD8 CHKB CHL1 CHM CHMP1A CHN1 CHRM1 CHRM3 CHRNA2 CHRNA4 CHRNA7 CHRNB2 CHST14 CHSY1 CIB2 CIC CIP2A CISD2 CIT CKAP2L CLCN2 CLCN3 CLCN4 CLCN6 CLCNKA CLCNKB CLDN11 CLIC2 CLIP1 CLIP2 CLN3 CLN5 CLN6 CLN8 CLP1 CLPB CLRN1 CLTC CLTCL1 CNGA1 CNGB1 CNKSR1 CNKSR2 CNNM2 CNOT1 CNOT2 CNOT3 CNPY3 CNTN2 CNTN4 CNTN5 CNTNAP1 CNTNAP2 COA8 COASY COG1 COG2 COG4 COG5 COG6 COG7 COG8 COL11A2 COL13A1 COL18A1 COL1A1 COL1A2 COL2A1 COL3A1 COL4A1 COL4A2 COL9A2 COL9A3 COLEC10 COLEC11 COLQ COMT COPB1 COPB2 COQ2 COQ4 COQ5 COQ7 COQ8A COQ9 CORO1A COX10 COX14 COX15 COX20 COX4I2 COX6B1 COX7B COX8A COXFA4 CP CPA6 CPAP CPE CPLANE1 CPLX1 CPS1 CRADD CRB1 CRB2 CRBN CREBBP CRIPT CRIPTO CRKL CRLF1 CRPPA CRX CSDE1 CSNK1G1 CSNK2A1 CSNK2B CSPP1 CSTB CTBP1 CTC1 CTCF CTDP1 CTNNA2 CTNNB1 CTNND1 CTNND2 CTSA CTSD CTSF CTTNBP2 CUL3 CUL4B CUX1 CUX2 CWC27 CWF19L1 CYB5A CYB5R3 CYFIP1 CYFIP2 CYP24A1 CYP26B1 CYP27A1 CYP2U1 D2HGDH DACT1 DAG1 DARS1 DARS2 DBT DCAF17 DCC DCHS1 DCPS DCX DDB1 DDB2 DDC DDHD2 DDOST DDR2 DDX11 DDX23 DDX3X DDX47 DDX54 DDX59 DDX6 DEAF1 DEGS1 DENND5A DEPDC5 DGCR2 DGCR6 DGCR8 DHCR24 DHCR7 DHDDS DHFR DHPS DHTKD1 DHX16 DHX30 DHX34 DHX37 DIAPH1 DICER1 DIO2 DIP2B DIS3L2 DISC1 DISP1 DKC1 DLAT DLD DLG2 DLG3 DLG4 DLK1 DLL1 DLL3 DLL4 DLX5 DMD DMPK DMXL2 DNA2 DNAH3 DNAJA1 DNAJC12 DNAJC19 DNAJC21 DNAJC3 DNAJC6 DNAL4 DNM1 DNM1L DNMT3A DNMT3B DOCK3 DOCK6 DOCK7 DOCK8 DOHH DOLK DONSON DPAGT1 DPF2 DPH1 DPM1 DPM2 DPM3 DPP6 DPYD DPYS DPYSL5 DRD2 DRD4 DSCAM DSCAML1 DSG4 DST DTYMK DUOX2 DUOXA2 DVL1 DVL3 DYM DYNC1H1 DYNC1I2 DYNC2H1 DYNC2LI1 DYRK1A EARS2 EBF3 EBP ECE1 ECHS1 EDC3 EDEM3 EDN3 EDNRB EED EEF1A2 EEF1B2 EEF1D EFL1 EFNB1 EFNB2 EFTUD2 EGF EHMT1 EI24 EIF2AK2 EIF2AK3 EIF2S3 EIF3F EIF4A3 EIF4E EIF5A ELAC2 ELMO2 ELN ELOVL4 ELP2 ELP4 EMC1 EMC10 EMG1 EML1 EMX2 ENTPD1 EOGT EP300 EPB41L1 EPG5 EPHA7 ERBB2 ERBB4 ERCC1 ERCC2 ERCC3 ERCC4 ERCC5 ERCC6 ERCC8 ERF ERI1 ERLIN2 ERMARD ESCO2 ESS2 ETFB ETHE1 EVC EVC2 EXOC2 EXOC6B EXOC7 EXOSC2 EXOSC3 EXOSC8 EXOSC9 EXT1 EXT2 EXTL3 EYA1 EYS EZH2 EZR FA2H FAAH2 FAM111A FAM120C FAM149B1 FAM161A FAM20C FAM50A FANCA FANCB FANCC FANCD2 FANCE FANCF FANCG FANCI FANCL FANCM FAR1 FARS2 FARSB FASN FASTKD2 FAT4 FBN1 FBP1 FBRSL1 FBXL3 FBXL4 FBXO11 FBXO28 FBXO31 FBXW11 FDFT1 FDXR FERRY3 FGD1 FGF12 FGF13 FGF14 FGF8 FGFR1 FGFR2 FGFR3 FGFRL1 FH FHIP2A FIBP FIG4 FIGN FKRP FKTN FLCN FLI1 FLII FLNA FLNB FLVCR1 FLVCR2 FMN2 FMR1 FOLR1 FOS FOXC1 FOXE1 FOXF1 FOXG1 FOXH1 FOXI1 FOXP1 FOXP2 FOXP4 FOXRED1 FRAS1 FREM2 FRG1 FRMD4A FRMPD4 FRRS1L FRY FSCN2 FTCD FTL FTO FTSJ1 FUCA1 FUT8 FXR1 FXR2 FYRD1 FZD2 FZR1 G6PC3 GABBR2 GABRA1 GABRA2 GABRA3 GABRA4 GABRA5 GABRB1 GABRB2 GABRB3 GABRD GABRG2 GAD1 GALC GALE GALNT2 GALT GAMT GAN GARNL3 GAS1 GATA1 GATA4 GATA6 GATAD2B GATM GBA1 GBA2 GBE1 GCDH GCH1 GCK GCLC GCSH GDF6 GDI1 GDNF GEMIN4 GEMIN5 GFAP GFER GFM1 GFM2 GGT1 GHR GJA1 GJA5 GJA8 GJB1 GJB2 GJB3 GJB4 GJB6 GJC2 GK GLB1 GLDC GLI1 GLI2 GLI3 GLIS3 GLRA1 GLRA2 GLRB GLS GLUD1 GLUL GLYCTK GM2A GMNN GMPPA GMPPB GNAI1 GNAI2 GNAO1 GNAQ GNAS GNB1 GNB2 GNB5 GNE GNPAT GNPTAB GNPTG GNS GON4L GORAB GOT2 GP1BB GPAA1 GPC3 GPC4 GPC6 GPHN GPI GPR161 GPR52 GPR88 GPSM2 GPT2 GRAMD1B GRIA1 GRIA2 GRIA3 GRIA4 GRID2 GRIK2 GRIK4 GRIN1 GRIN2A GRIN2B GRIN2D GRIP1 GRM1 GRM5 GRM7 GRN GSPT2 GSS GSX2 GTF2E2 GTF2H5 GTF2I GTF2IRD1 GTF3C3 GTPBP2 GTPBP3 GUCA1B GUCY2D GUF1 GUSB GYS2 H1-4 H3-3A H3-3B H3-4 H4C11 H4C2 H4C3 H4C5 H4C9 HAAO HACE1 HADH HADHA HADHB HARS1 HAX1 HBA1 HBA2 HCCS HCFC1 HCN1 HCN4 HDAC3 HDAC4 HDAC6 HDAC8 HEATR5B HECW2 HELLS HEPACAM HEPHL1 HERC1 HERC2 HES7 HESX1 HEXA HEXB HGSNAT HHAT HIBCH HIKESHI HINT1 HIRA HIVEP2 HK1 HLCS HMGA2 HMGB1 HMGB3 HMGCL HNF1B HNF4A HNMT HNRNPA1 HNRNPA2B1 HNRNPH1 HNRNPH2 HNRNPK HNRNPR HNRNPU HOXA1 HPD HPDL HPRT1 HRAS HS2ST1 HS6ST2 HSD17B10 HSD17B4 HSPD1 HSPG2 HTR1A HTR7 HTRA2 HTT HUWE1 HYCC1 HYLS1 IARS1 IBA57 ICE2 IDH2 IDH3A IDH3B IDS IDUA IER3IP1 IFIH1 IFNG IFT140 IFT172 IFT27 IFT54 IFT74 IFT88 IGBP1 IGF1 IGF1R IGF2 IKBKG IL1RAPL1 IL1RAPL2 IMMP2L IMPA1 IMPDH1 IMPG2 INPP4A INPP5E INPP5K INS INSR INTS1 INVS IQCB1 IQSEC1 IQSEC2 IRF2BPL IRF6 IRX5 ISCA1 ITCH ITGA7 ITGB3 ITGB6 ITIH6 ITPA ITPR1 ITSN1 IVD IYD JAG1 JAM3 JARID2 JMJD1C KALRN KANK1 KANSL1 KARS1 KAT5 KAT6A KAT6B KAT8 KATNAL2 KATNB1 KCNA1 KCNA2 KCNA4 KCNAB2 KCNB1 KCNC1 KCNC2 KCNC3 KCND3 KCNE5 KCNH1 KCNJ1 KCNJ10 KCNJ11 KCNJ13 KCNJ16 KCNJ6 KCNJ8 KCNK3 KCNK4 KCNK9 KCNMA1 KCNN2 KCNN3 KCNQ2 KCNQ3 KCNQ5 KCNT1 KCNT2 KCTD3 KCTD7 KDM1A KDM2B KDM3B KDM4B KDM5A KDM5B KDM5C KDM6A KDM6B KDSR KIAA0586 KIAA0753 KIDINS220 KIF11 KIF14 KIF15 KIF16B KIF1A KIF1B KIF1C KIF21B KIF2A KIF4A KIF5A KIF5C KIF7 KIFBP KIRREL3 KIT KIZ KLF7 KLF8 KLHL15 KLHL7 KLLN KMT2A KMT2B KMT2C KMT2D KMT2E KMT5B KNL1 KPNA7 KPTN KRABD4 KRAS KRT81 KRT83 KRT86 KY KYNU L1CAM L2HGDH LAGE3 LAMA1 LAMA2 LAMB1 LAMB2 LAMC3 LAMP2 LARGE1 LARP4B LARP7 LARS1 LAS1L LBR LCA5 LDHD LEMD3 LEPR LETM1 LFNG LGI3 LGI4 LHX1 LHX3 LHX4 LIAS LIG4 LIMK1 LINGO1 LINS1 LIPA LIPT1 LIPT2 LMAN2L LMBR1 LMBRD1 LMBRD2 LMNA LMNB1 LMNB2 LNPK LONP1 LRAT LRP2 LRP5 LRPPRC LRRC32 LRRC7 LSS LTBP1 LTBP2 LTBP4 LTC4S LYRM7 LYST LZTFL1 LZTR1 MAB21L1 MAB21L2 MACF1 MACROD2 MAD2L2 MADD MAF MAFB MAG MAGED2 MAGEL2 MAGT1 MAK MAN1B1 MAN2B1 MAN2C1 MANBA MAOA MAP1B MAP2K1 MAP2K2 MAP3K7 MAPK1 MAPK10 MAPK3 MAPK8IP3 MAPRE2 MARS1 MARS2 MASP1 MAST1 MAT1A MBD5 MBOAT7 MBTPS2 MC2R MCCC1 MCCC2 MCM3AP MCM4 MCOLN1 MCPH1 MCTP2 MDH2 MECP2 MED12 MED12L MED13 MED13L MED17 MED23 MED25 MED27 MEF2C MEGF8 MEIS2 MERTK MESP2 METAP1 METTL23 METTL5 MFF MFN2 MFSD2A MFSD8 MGAT2 MGME1 MGP MIA3 MICOS13 MICU1 MID1 MID2 MINPP1 MIPEP MITF MKKS MKRN3 MKS1 MLC1 MLLT1 MLXIPL MLYCD MMAA MMAB MMACHC MMADHC MMUT MN1 MNX1 MOCS1 MOCS2 MOGS MORC2 MPC1 MPDU1 MPDZ MPI MPLKIP MPV17 MPZ MRAP MRE11 MRPL3 MRPS2 MRPS22 MRPS34 MSL2 MSL3 MSMO1 MSTO1 MTF1 MTFMT MTHFD1 MTHFR MTHFS MTO1 MTOR MTR MTRFR MTRR MTSS2 MVK MYCN MYH3 MYH7 MYH9 MYO5A MYO5B MYO7A MYO9A MYT1 MYT1L NAA10 NAA15 NAA20 NACC1 NADK2 NAGA NAGLU NALCN NANS NARS1 NARS2 NBAS NBEA NBN NCAPD2 NCAPD3 NCAPG2 NCAPH NCDN NCKAP1 NCOR1 NDE1 NDN NDP NDST1 NDUFA1 NDUFA10 NDUFA11 NDUFA12 NDUFA13 NDUFA2 NDUFA9 NDUFAF1 NDUFAF2 NDUFAF3 NDUFAF4 NDUFAF5 NDUFAF6 NDUFB11 NDUFB3 NDUFB8 NDUFB9 NDUFS1 NDUFS2 NDUFS3 NDUFS4 NDUFS6 NDUFS7 NDUFS8 NDUFV1 NDUFV2 NEB NECAP1 NECTIN1 NEDD4L NEFL NEGR1 NEK2 NELFA NEMF NEU1 NEUROD2 NEXMIF NF1 NFE2L2 NFIA NFIB NFIX NFKB2 NFU1 NGF NGFR NGLY1 NHP2 NHS NIN NIPA1 NIPA2 NIPBL NKAP NKX2-1 NKX2-5 NKX6-2 NLGN1 NLGN2 NLGN3 NLGN4X NLGN4Y NLRP3 NMNAT1 NODAL NOG NONO NOP10 NOS1 NOTCH1 NOTCH3 NOVA2 NPAP1 NPAS3 NPAS4 NPC1 NPC2 NPHP1 NPHP3 NPHP4 NPR2 NPRL3 NR1I3 NR2E3 NR2F1 NR3C2 NR4A2 NRAS NRCAM NRL NRTN NRXN1 NRXN2 NRXN3 NSD1 NSD2 NSDHL NSF NSMCE3 NSUN2 NT5C2 NTF4 NTN1 NTNG1 NTNG2 NTRK1 NTRK2 NUBPL NUDT2 NUFIP2 NUP107 NUP205 NUP214 NUP62 NUP85 NUS1 NXN OCA2 OCLN OCRL ODC1 OFD1 OGDH OGT OPA1 OPA3 OPHN1 ORC1 ORC4 ORC6 OSGEP OTC OTUD5 OTUD6B OTUD7A OTX2 OXR1 OXTR P3H1 P4HB P4HTM PACS1 PACS2 PAFAH1B1 PAFAH1B3 PAH PAK1 PAK3 PALB2 PALS1 PAM16 PANK2 PAPSS2 PARN PARP1 PARP6 PARS2 PAX1 PAX2 PAX3 PAX6 PAX7 PAX8 PBX1 PC PCCA PCCB PCDH12 PCDH15 PCDH19 PCDHGC4 PCGF2 PCK1 PCLO PCNA PCNT PCYT1A PCYT2 PDCD6IP PDE10A PDE2A PDE4D PDE6A PDE6B PDE6D PDE6G PDGFRB PDHA1 PDHB PDHX PDIA3 PDP1 PDSS1 PDSS2 PDX1 PECR PEPD PET100 PEX1 PEX10 PEX11B PEX12 PEX13 PEX14 PEX16 PEX19 PEX2 PEX26 PEX3 PEX5 PEX6 PEX7 PGAP1 PGAP2 PGAP3 PGK1 PGM1 PGM3 PHACTR1 PHC1 PHF21A PHF3 PHF6 PHF8 PHGDH PHIP PHKA2 PHKG2 PHLPP1 PHOX2B PHYH PI4KA PIBF1 PIDD1 PIEZO1 PIEZO2 PIGA PIGB PIGC PIGF PIGG PIGH PIGK PIGL PIGN PIGO PIGP PIGQ PIGS PIGT PIGU PIGV PIGW PIGY PIK3C2A PIK3CA PIK3CD PIK3R2 PISD PITRM1 PITX2 PITX3 PJA1 PLA2G6 PLAA PLAG1 PLCB1 PLEKHG2 PLK4 PLOD3 PLP1 PLPBP PLXNA1 PLXNA2 PMM2 PMP22 PMPCA PMPCB PNKP PNP PNPLA6 PNPO PNPT1 POC1A PODXL POGZ POLA1 POLD1 POLG POLR1C POLR1D POLR2A POLR3A POLR3B POLRMT POMGNT1 POMGNT2 POMK POMT1 POMT2 POR PORCN POU1F1 POU3F2 POU3F3 POU3F4 PPARG PPFIBP1 PPM1B PPM1D PPOX PPP1CB PPP1R12A PPP1R15B PPP1R21 PPP2CA PPP2R1A PPP2R5B PPP2R5C PPP2R5D PPP3CA PPT1 PQBP1 PRCD PRDM13 PRDM16 PRDX1 PREPL PRF1 PRICKLE1 PRICKLE2 PRKACB PRKAR1A PRKAR1B PRKCG PRKD1 PRKN PRKRA PRL PRMT7 PRMT9 PROC PRODH PROKR2 PROM1 PROP1 PRORP PRPF3 PRPF31 PRPF4 PRPF6 PRPF8 PRPH2 PRPS1 PRR12 PRRT2 PRSS12 PRUNE1 PSAP PSAT1 PSEN1 PSEN2 PSMB1 PSMB8 PSMD12 PSPH PTCH1 PTCH2 PTCHD1 PTDSS1 PTEN PTF1A PTH2R PTPN11 PTPN23 PTPN4 PTPRD PTPRT PTRH2 PTRHD1 PTS PUF60 PUM1 PURA PUS1 PUS3 PUS7 PYCR1 PYCR2 QARS1 QDPR QKI QRICH1 RAB11A RAB11B RAB18 RAB23 RAB27A RAB39B RAB3GAP1 RAB3GAP2 RAB40AL RAB5IF RABL6 RAC1 RAC3 RAD21 RAD50 RAD51 RAD51C RAF1 RAI1 RALA RALGAPA1 RALGDS RANBP2 RARB RARS1 RARS2 RASA1 RB1 RBBP8 RBFOX1 RBL2 RBM10 RBM28 RBM8A RBMX RBP3 RBPJ RCAN1 RCBTB1 RD3 RDH11 RDH12 RECQL4 REEP6 RELN RERE RET RFC2 RFT1 RFWD3 RFX3 RFX4 RFX7 RGMA RGR RGS7 RHO RHOBTB2 RIC1 RIPK4 RIPPLY2 RIT1 RLBP1 RLIM RMND1 RNASEH2A RNASEH2B RNASEH2C RNASET2 RNF113A RNF125 RNF13 RNF135 RNF168 RNF2 RNF213 RNF220 ROBO1 ROGDI ROM1 ROR2 RORA RORB RP1 RP2 RP9 RPE65 RPGR RPGRIP1 RPGRIP1L RPIA RPL10 RPL35A RPS19 RPS23 RPS28 RPS6KA3 RREB1 RRM2B RSPRY1 RSRC1 RTEL1 RTL1 RTN4IP1 RTTN RUBCN RUSC2 RXYLT1 RYR1 RYR2 SACS SAG SALL1 SALL4 SAMD12 SAMD9 SAMHD1 SAR1B SARS1 SARS2 SASS6 SATB1 SATB2 SBDS SBF1 SC5D SCAF4 SCAMP4 SCAMP5 SCAPER SCARB2 SCARF2 SCN1A SCN1B SCN2A SCN3A SCN4A SCN8A SCN9A SCO1 SCO2 SCUBE3 SCYL1 SDCCAG8 SDHA SDHB SDHC SDHD SEC23B SEC24C SEC24D SELENOI SEMA3C SEMA3D SEMA3E SEMA4A SEMA5A SEMA6B SEPSECS SERAC1 SET SETBP1 SETD1A SETD1B SETD2 SETD5 SFXN4 SGPL1 SGSH SH2B1 SH3BP4 SHANK1 SHANK2 SHANK3 SHH SHMT2 SHOC2 SHROOM4 SIAH1 SIGMAR1 SIK1 SIL1 SIM1 SIM2 SIN3A SIN3B SIX3 SIX6 SKI SKIC3 SLC12A1 SLC12A2 SLC12A5 SLC12A6 SLC13A5 SLC16A1 SLC16A2 SLC17A5 SLC18A2 SLC18A3 SLC19A3 SLC1A1 SLC1A2 SLC1A3 SLC1A4 SLC25A1 SLC25A12 SLC25A15 SLC25A19 SLC25A20 SLC25A22 SLC25A24 SLC25A26 SLC25A46 SLC26A4 SLC29A3 SLC2A1 SLC2A10 SLC2A2 SLC31A1 SLC33A1 SLC35A1 SLC35A2 SLC35A3 SLC35C1 SLC36A2 SLC39A14 SLC39A8 SLC3A1 SLC45A1 SLC46A1 SLC4A4 SLC5A5 SLC5A6 SLC5A7 SLC6A1 SLC6A17 SLC6A19 SLC6A20 SLC6A3 SLC6A4 SLC6A5 SLC6A7 SLC6A8 SLC6A9 SLC7A14 SLC7A7 SLC9A6 SLC9A7 SLC9A9 SLITRK6 SLX4 SMAD4 SMARCA1 SMARCA2 SMARCA4 SMARCA5 SMARCAL1 SMARCB1 SMARCC2 SMARCD1 SMARCE1 SMC1A SMC3 SMCHD1 SMG8 SMG9 SMO SMOC1 SMPD1 SMPD4 SMS SNAI2 SNAP25 SNAP29 SNIP1 SNRNP200 SNRPB SNRPE SNRPN SNX14 SNX27 SNX3 SOBP SOD1 SOD2 SON SORCS3 SORL1 SOS1 SOS2 SOST SOX10 SOX11 SOX2 SOX3 SOX4 SOX5 SOX6 SOX9 SPART SPAST SPATA7 SPECC1L SPEG SPEN SPG11 SPG21 SPG7 SPINK5 SPOCK1 SPOP SPR SPRED1 SPRED2 SPTAN1 SPTBN1 SPTBN2 SPTBN4 SRCAP SRD5A3 SRGAP2 SRGAP3 SRP54 SRPX2 SRRM2 SRY SSR4 ST3GAL3 ST3GAL5 STAC3 STAG1 STAG2 STAMBP STAR STARD9 STAT3 STEEP1 STIL STRA6 STRADA STS STT3A STT3B STUB1 STX1A STX1B STX3 STXBP1 STYXL1 SUCLA2 SUCLG1 SUFU SUMF1 SUOX SUPT16H SURF1 SUZ12 SVBP SYN1 SYNCRIP SYNE1 SYNGAP1 SYNJ1 SYP SYT1 SYT14 SYT2 SZT2 TAB2 TACO1 TAF1 TAF13 TAF1C TAF2 TAF6 TAF8 TALDO1 TANC1 TANC2 TANGO2 TANK TAOK1 TARS2 TASP1 TAT TBC1D20 TBC1D23 TBC1D24 TBC1D2B TBCD TBCE TBCK TBL1XR1 TBL2 TBP TBR1 TBX1 TBX22 TBX4 TCF12 TCF20 TCF4 TCF7L2 TCN2 TCOF1 TCTN1 TCTN2 TCTN3 TDP2 TECPR2 TECR TELO2 TENM3 TERT TET3 TFAP2A TFAP2B TFE3 TFG TG TGDS TGFB1 TGFB2 TGFBR1 TGFBR2 TGIF1 TGM6 TH THAP11 THOC2 THOC6 THRA THRB TIMM50 TIMM8A TIMMDC1 TINF2 TK2 TKT TLK2 TMCO1 TMEM106B TMEM107 TMEM126B TMEM135 TMEM138 TMEM165 TMEM216 TMEM222 TMEM231 TMEM237 TMEM240 TMEM67 TMEM70 TMEM94 TMLHE TMPRSS6 TMTC3 TMX2 TNF TNFRSF11A TNIK TNPO2 TNR TNRC6B TOE1 TOMM40 TOP2B TOPORS TOR1A TP53 TP53RK TP63 TPI1 TPO TPP1 TPP2 TPR TPRKB TRAF7 TRAIP TRAK1 TRAPPC10 TRAPPC11 TRAPPC12 TRAPPC2 TRAPPC2L TRAPPC4 TRAPPC6B TRAPPC9 TREM2 TREX1 TRH TRIM32 TRIM37 TRIM8 TRIO TRIP12 TRIP13 TRIP4 TRIT1 TRMT1 TRMT10A TRMT5 TRNT1 TRPC5 TRPM1 TRPM3 TRPS1 TRPV4 TRRAP TSC1 TSC2 TSEN15 TSEN2 TSEN34 TSEN54 TSFM TSHB TSHR TSPAN7 TSPOAP1 TTC19 TTC5 TTC8 TTI2 TTN TUB TUBA1A TUBA8 TUBB TUBB2A TUBB2B TUBB3 TUBB4A TUBG1 TUBGCP2 TUBGCP4 TUBGCP5 TUBGCP6 TULP1 TUSC3 TWIST1 TWIST2 TWNK TXN2 TXNRD2 TYMP TYMS U2AF2 UBA5 UBA7 UBE2A UBE2T UBE3A UBE3B UBE4A UBR1 UBR7 UBTF UCP2 UFC1 UFM1 UFSP2 UGDH UGP2 UGT1A1 ULK4 UMPS UNC13A UNC80 UPB1 UPF1 UPF2 UPF3B UQCC2 UQCRQ UROC1 USB1 USH1C USH1G USH2A USP27X USP44 USP7 USP9X VAC14 VAMP1 VAMP2 VARS1 VARS2 VAX1 VCP VIP VIPAS39 VLDLR VMA22 VPS11 VPS13B VPS16 VPS33A VPS33B VPS35L VPS37A VPS41 VPS4A VPS53 VRK1 VWA3B WAC WARS2 WASF1 WASHC4 WASHC5 WDFY3 WDPCP WDR11 WDR13 WDR19 WDR26 WDR35 WDR37 WDR4 WDR45 WDR45B WDR62 WDR73 WDR81 WFS1 WIPI2 WNK3 WNT1 WNT5A WRAP53 WT1 WWOX XPA XPC XPNPEP3 XRCC2 XRCC4 XYLT1 XYLT2 YAP1 YARS2 YIF1B YME1L1 YTHDF3 YWHAE YWHAG YY1 YY1AP1 ZBTB11 ZBTB16 ZBTB18 ZBTB20 ZBTB24 ZBTB40 ZBTB7A ZC3H14 ZC4H2 ZCCHC12 ZCCHC8 ZDHHC15 ZDHHC9 ZEB2 ZFP57 ZFR ZFYVE26 ZIC1 ZIC2 ZKSCAN1 ZMIZ1 ZMYM2 ZMYM3 ZMYM6 ZMYND11 ZNF142 ZNF148 ZNF292 ZNF335 ZNF407 ZNF408 ZNF41 ZNF423 ZNF462 ZNF513 ZNF526 ZNF592 ZNF674 ZNF699 ZNF711 ZNF804A ZNF81 ZNHIT3 ZSWIM6
Column: Table1.xlsx-ID_GDD_gene_list_resources-ensembl_gene_id

Paper: PMC10543689 (part 1 of 2)
